Paper: PMC11876886
Gene lists read by software from the paper's tables and supplementary files (Rummagene). Names were converted to human gene symbols, whatever the organism studied; row order is not kept.

Column: mmc2.docx-1-Name
Genes (7): CD36, THBS1, FOXP3, PDCD1, CD68, MRC1, CD4

Column: mmc4.pdf-87-PDGFRB
Genes (15): EZR, UPK3B, HAS1, HGF, SPP1, CD74, IL6, SERPINF1, POSTN, MCAM, VCAN, RGS5, MSLN, CCL2, CXCL12

Column: mmc4.pdf-87-SERPINF1
Genes (9): MT1A, THBS1, GSN, CCL2, MFAP5, PI16, FBLN5, CXCL2, HAS1
